Source: Rummagene, which extracts columns of genes from supplementary tables. Genes are given as human symbols even where the study used another organism, and not in the table's order.

Genes (492): A2M, A2ML1, ACLY, ACTG1, ACTN1, ACTN4, ACTR1A, ACTR2, ACTR3, ADGRG2, AHCY, AKR1A1, ALB, ALDH3B1, ALDOA, ALPL, AMY1A, ANO1, ANO6, ANPEP, ANXA1, ANXA11, ANXA2, ANXA3, ANXA4, ANXA5, ANXA6, ANXA7, APOA1, APOA2, APOB, APOE, APRT, AQP5, ARF3, ARF4, ARF6, ARG1, ARHGDIA, ARHGDIB, ARPC1B, ARPC2, ARPC3, ARPC4, ARPC5, ARRDC1, ATP1A1, ATP1B1, ATP1B3, ATP6AP2, ATP6V1A, ATP6V1B1, ATP6V1G1, AZGP1, AZU1, B2M, B4GALT1, BASP1, BPI, BPIFA1, BPIFA2, BPIFB1, BPIFB2, BROX, BSG, BST1, C1QB, C1QC, C3, C4A, C4BPA, C6orf58, CA2, CA4, CA6, CAB39, CAMP, CAP1, CAPG, CAPN1, CAPZA1, CAPZA2, CAPZB, CAT, CBR1, CCT3, CCT6A, CCT8, CD14, CD177, CD44, CD47, CD55, CD59, CD63, CD81, CD82, CD9, CDC42, CDC50A, CDH1, CEACAM1, CEACAM6, CEACAM8, CFB, CFL1, CHID1, CHMP2A, CHMP4B, CHMP6, CIB1, CLCA4, CLDN3, CLIC1, CLTC, CLU, CNP, COL6A1, CORO1A, CP, CPE, CPNE3, CR1, CRABP2, CRISP3, CRNN, CST1, CST2, CST3, CST4, CST5, CSTB, CTSG, CYB561, CYBA, CYBB, CYFIP2, CYRIB, CYSTM1, DEFA1, DERA, DMBT1, DNAJC3, DNAJC5, DNM2, DPP4, DSC1, DSG1, DSG3, DYNC1H1, ECM1, EEF1A1, EEF1D, EEF1G, EEF2, EFHD2, EHD1, EHD4, ELANE, ENO1, ENPP3, ERO1A, EVI2B, EZR, F11R, FABP3, FABP5, FASN, FCER1G, FCGBP, FCGR3A, FCN1, FERMT3, FGA, FGB, FGG, FGR, FLNA, FLOT1, FMOD, FOLH1, FOLR1, FTH1, FUT6, G6PD, GANAB, GAPDH, GBP6, GCA, GCNT3, GDI2, GGT1, GLIPR2, GLUL, GMFG, GNA11, GNA13, GNAI2, GNAI3, GNAQ, GNAS, GNB2, GOLGA7, GPI, GPRC5A, GPRC5B, GPRC5C, GSN, GSR, GSTO1, GSTP1, H2AC6, H4C1, H6PD, HBA1, HBB, HCK, HK3, HLA-B, HLA-DRB1, HP, HRG, HSP90AA1, HSP90AB1, HSPA1B, HSPA8, HSPB1, HTRA1, HYOU1, ICAM3, IDH1, IFITM1, IGLL1, IGSF8, IL36A, IMPDH1, IQGAP1, IST1, ITGAM, ITGB2, ITIH2, ITLN1, JCHAIN, KLK1, KLK10, KRAS, KRT1, KRT10, KRT14, KRT16, KRT17, KRT2, KRT5, KRT6A, KRT9, LAMP1, LCN1, LCN2, LCP1, LDHA, LDHB, LGALS3, LGALS3BP, LGALS7, LPO, LRRC26, LTF, LYN, LYZ, MCEMP1, MDH1, MELTF, MFGE8, MGAM, MGAM2, MGAT1, MGP, MME, MMP9, MOGS, MPO, MSN, MUC1, MUC16, MUC21, MUC4, MUC5B, MUC7, MVB12A, MVP, MYH9, MYL12A, MYL6, MYO1C, MYO1D, MYO1F, NAGK, NAMPT, NCF2, NCF4, NCSTN, NDRG2, NHERF1, NIBAN1, NME1, NOSTRIN, NSF, NUCB2, OLFM4, OPRPN, OSTF1, P4HB, PACSIN3, PADI2, PDCD10, PDCD6, PDCD6IP, PDZK1IP1, PEBP1, PFN1, PGAM1, PGD, PGK1, PGLS, PGLYRP1, PHGDH, PIGR, PIP, PKM, PLCB4, PLOD1, PLS3, PLTP, PODXL, PPIA, PPIB, PPIC, PPM1L, PPP1CB, PRDX1, PRDX2, PRDX4, PRDX5, PRDX6, PRELP, PRKACB, PRKCD, PROM1, PROM2, PRR27, PRSS8, PRTN3, PSMA1, PSMA3, PSMA5, PSMA6, PSMA7, PSMB1, PSMB2, PSMB3, PSMB6, PSMB8, PSMC6, PSMD11, PSMD2, PSMD3, PSMD6, PSMD8, PTP4A1, PTPRC, PTPRJ, PYGL, QSOX1, RAB10, RAB11B, RAB1B, RAB27A, RAB27B, RAB5C, RAB7A, RAB8A, RAB8B, RAC1, RAC2, RALA, RALB, RAN, RAP1B, RAP2B, RARRES1, RDX, RHOA, RHOG, RNH1, RP2, S100A11, S100A14, S100A8, S100A9, S100P, SAA1, SAA4, SDCBP, SERPINA1, SERPINB1, SERPINB10, SERPINB3, SERPINB5, SERPINC1, SFN, SFRP1, SIGLEC5, SIL1, SIRPA, SLC13A2, SLC1A5, SLC26A2, SLC26A9, SLC2A3, SLC34A2, SLC37A2, SLC3A2, SLC44A2, SLC44A4, SLC5A1, SLC6A14, SLK, SLPI, SNAP23, SOD3, SPARCL1, SPCS3, SPINT2, SPN, SPRR3, SPTAN1, SPTBN1, SRI, STEAP4, STOM, STX3, STXBP2, SYNGR2, TACSTD2, TAGLN2, TAOK3, TCP1, TFF3, TGM3, THBS1, TIMP1, TKT, TLN1, TMEM63A, TOLLIP, TOM1L1, TPI1, TPM3, TSG101, TSPAN6, TTN, TUBA1B, TUBA4A, TUBB, TXN, TYMP, UBA1, UBA52, UBE2N, UBE2V2, UGP2, UMOD, VAMP8, VASP, VAT1, VCL, VCP, VNN1, VNN2, VPS37B, VPS4B, VSIG10L, VTN, WDR1, YES1, YWHAB, YWHAE, YWHAG, YWHAH, YWHAQ, YWHAZ, ZG16B
Column: JEV2-10-e12138-s003.xlsx-Saliva_Full_lists-Unnamed_0
Caption: the chitosan and scUCF isolation methods for each biofluid is provided in the Supplementary **Excel file S1**  Supporting Information  Click here for additional data file

Genes (269): A2M, A2ML1, ACTG1, ACTN1, ACTN4, ACTR2, ACTR3, ADH7, AHCY, ALB, ALDH9A1, ALDOA, AMY1A, ANP32A, ANP32B, ANPEP, ANXA1, ANXA11, ANXA2, ANXA3, ANXA5, APCS, APEH, APOA1, APOA2, APOB, APOD, APOE, APP, APRT, ARF1, ARHGDIA, ARHGDIB, ARPC1B, ARPC2, ARPC3, ARPC4, ARPC5, ASAH1, ATP6AP2, B2M, B4GALT1, BASP1, BPI, BPIFA2, BPIFB1, BPIFB2, C1QC, C3, C4A, C6orf58, C9, CA2, CA6, CALML3, CALR, CALU, CAMP, CAPG, CAPZB, CD14, CD59, CD9, CEACAM8, CFL1, CHI3L1, CHI3L2, CLIC1, CLU, COL14A1, CORO1A, CP, CPE, CRABP2, CRISP3, CRNN, CST1, CST2, CST3, CST5, CSTB, CTSG, CYRIB, DCD, DEFA3, DMBT1, DNAJC3, DPP4, DSG1, DSG3, ENO1, ERO1A, EZR, FAM3D, FCGBP, FCN1, FGA, FGB, FGG, FN1, FUT6, G6PD, GANAB, GAPDH, GCA, GDI2, GLIPR2, GMFG, GNAS, GNB2, GSN, GSTP1, H2AC4, H4C1, HBA1, HBB, HP, HSP90AA1, HSP90AB1, HSP90B1, HSPA1B, HSPA8, HSPB1, HSPG2, HTRA1, HYOU1, ICAM3, IL18, IL36A, ITGAM, ITGB2, ITLN1, IVL, JCHAIN, KLK1, KRAS, KRT1, KRT10, KRT13, KRT14, KRT2, KRT5, KRT6A, KRT9, LCN1, LCN2, LCP1, LDHA, LGALS3, LGALS3BP, LPO, LRRC26, LTF, LYN, LYZ, MFGE8, MMP9, MPO, MUC1, MUC16, MUC5B, MUC7, MYH9, MYL12A, MYL6, NAMPT, NHERF1, NME1, NPEPPS, NUCB2, NUCLEOLIN, OLFM4, P4HB, PDCD6IP, PDIA4, PFN1, PGAM1, PGD, PGK1, PGLS, PIGR, PIP, PKM, PLOD1, PLTP, PPIA, PPIB, PPIC, PPM1L, PRDX1, PRDX2, PRDX4, PRDX5, PRDX6, PRKCSH, PROM1, PRR27, PRTN3, PSMA1, PSMA2, PSMA3, PSMA4, PSMA5, PSMA6, PSMA7, PSMB1, PSMB2, PSMB4, PSMB6, PSMB8, PSMB9, PTX3, PYGL, QSOX1, RAB11B, RAB1B, RAB27A, RAB7A, RAC1, RAC2, RAN, RAP1B, RARRES1, RHOG, RP2, S100A11, S100A8, S100A9, S100P, SAA1, SAA4, SDCBP, SERPINA1, SERPINA3, SERPINB1, SERPINB3, SERPINB5, SERPING1, SET, SFN, SIL1, SOD3, SPARCL1, SPRR3, STOM, TFF3, TFG, TGM3, THBS1, TPM3, TPM4, TUBA1B, TUBB, TXN, UBA52, UBE2H, UBE2V1, UGP2, VAT1, VCP, VIM, VTN, WDR1, YWHAB, YWHAE, YWHAG, YWHAQ, YWHAZ, ZG16B
Column: JEV2-10-e12138-s003.xlsx-Saliva_Full_lists-Unnamed_3
Caption: the chitosan and scUCF isolation methods for each biofluid is provided in the Supplementary **Excel file S1**  Supporting Information  Click here for additional data file

Genes (225): A2M, A2ML1, ACTG1, ACTN1, ACTN4, ACTR2, ACTR3, AHCY, ALB, ALDOA, AMY1A, ANPEP, ANXA1, ANXA11, ANXA2, ANXA3, ANXA5, APOA1, APOA2, APOB, APOE, APRT, ARHGDIA, ARHGDIB, ARPC1B, ARPC2, ARPC3, ARPC4, ARPC5, ATP6AP2, B2M, B4GALT1, BASP1, BPI, BPIFA2, BPIFB1, BPIFB2, C1QC, C3, C4A, C6orf58, CA2, CA6, CAMP, CAPG, CAPZB, CD14, CD59, CD9, CEACAM8, CFL1, CLIC1, CLU, CORO1A, CP, CPE, CRABP2, CRISP3, CRNN, CST1, CST2, CST3, CST5, CSTB, CTSG, CYRIB, DMBT1, DNAJC3, DPP4, DSG1, DSG3, ENO1, ERO1A, EZR, FCGBP, FCN1, FGA, FGB, FGG, FUT6, G6PD, GANAB, GAPDH, GCA, GDI2, GLIPR2, GMFG, GNAS, GNB2, GSN, GSTP1, H4C1, HBA1, HBB, HP, HSP90AA1, HSP90AB1, HSPA1B, HSPA8, HSPB1, HTRA1, HYOU1, ICAM3, IL36A, ITGAM, ITGB2, ITLN1, JCHAIN, KLK1, KRAS, KRT1, KRT10, KRT14, KRT2, KRT5, KRT6A, KRT9, LCN1, LCN2, LCP1, LDHA, LGALS3, LGALS3BP, LPO, LRRC26, LTF, LYN, LYZ, MFGE8, MMP9, MPO, MUC1, MUC16, MUC5B, MUC7, MYH9, MYL12A, MYL6, NAMPT, NHERF1, NME1, NUCB2, OLFM4, P4HB, PDCD6IP, PFN1, PGAM1, PGD, PGK1, PGLS, PIGR, PIP, PKM, PLOD1, PLTP, PPIA, PPIB, PPIC, PPM1L, PRDX1, PRDX2, PRDX4, PRDX5, PRDX6, PROM1, PRR27, PRTN3, PSMA1, PSMA3, PSMA5, PSMA6, PSMA7, PSMB1, PSMB2, PSMB6, PSMB8, PYGL, QSOX1, RAB11B, RAB1B, RAB27A, RAB7A, RAC1, RAC2, RAN, RAP1B, RARRES1, RHOG, RP2, S100A11, S100A8, S100A9, S100P, SAA1, SAA4, SDCBP, SERPINA1, SERPINB1, SERPINB3, SERPINB5, SFN, SIL1, SOD3, SPARCL1, SPRR3, STOM, TFF3, TGM3, THBS1, TPM3, TUBA1B, TUBB, TXN, UBA52, UGP2, VAT1, VCP, VTN, WDR1, YWHAB, YWHAE, YWHAG, YWHAQ, YWHAZ, ZG16B
Column: JEV2-10-e12138-s003.xlsx-Saliva_Full_lists-Unnamed_7
Caption: the chitosan and scUCF isolation methods for each biofluid is provided in the Supplementary **Excel file S1**  Supporting Information  Click here for additional data file

Genes (802): A2M, ABCE1, ABCF1, ABI1, ABI3BP, ACAN, ACAT1, ACAT2, ACLY, ACOT7, ACP2, ACSL4, ACTB, ACTN1, ACTN4, ACTR1A, ACTR2, ACTR3, ADAM10, ADISSP, ADSS2, AHCY, AHNAK, AHSA1, AHSG, AIMP1, AKAP12, AKR1B1, AKR7A2, ALB, ALCAM, ALDH7A1, ALDOA, ALDOC, ANP32A, ANP32B, ANP32E, ANXA1, ANXA11, ANXA2, ANXA4, ANXA5, ANXA6, ANXA7, AP1M1, AP3B1, AP3S1, APLP2, APP, APRT, ARF3, ARF4, ARF5, ARF6, ARHGDIA, ARL1, ARL2, ARL3, ARL8B, ARPC1A, ARPC2, ARPC3, ARPC4, ARPC5L, ATAD3B, ATIC, ATP1A1, ATP1B1, ATP1B3, ATP5F1A, ATP5F1B, ATP5F1C, ATP5MG, ATP5PB, ATP5PO, ATP6AP2, ATP6V1A, BAG6, BASP1, BCAP31, BGN, BPNT1, BSG, BTN2A1, BUB3, BZW1, C1QBP, C3, CAB39, CACNA2D1, CACNA2D2, CACYBP, CALM1, CALR, CANX, CAP1, CAPZA1, CAPZB, CBR1, CCT2, CCT3, CCT4, CCT5, CCT6A, CCT7, CCT8, CD276, CD2AP, CD47, CD55, CD59, CD63, CD81, CD9, CDC37, CDC42, CDC50A, CDC73, CDK1, CDK4, CDK5, CEP55, CFL1, CFL2, CHMP1A, CHMP1B, CHMP2B, CHMP4A, CHMP6, CKAP4, CKB, CLIC1, CLIC4, CLTC, CLU, CNN3, CNP, COL12A1, COL14A1, COL18A1, COL4A2, COPA, COPS8, COX4I1, CPD, CPNE1, CPNE3, CPVL, CRYZ, CSNK2A1, CSNK2A2, CSNK2B, CSPG4, CSRP2, CTNNA1, CTNND1, CTPS1, CTR9, CXADR, CYC1, CYRIB, DAG1, DARS1, DBN1, DCN, DCTPP1, DDOST, DDX1, DDX17, DDX21, DDX39B, DDX3X, DDX6, DHX15, DHX9, DLAT, DLD, DLG3, DLST, DNAJA1, DNAJC5, DRG1, DSC1, DSG1, DSG2, DSP, DSTN, DUSP3, DYNC1LI1, ECE1, EDIL3, EEF1A1, EEF1B2, EEF1D, EEF1E1, EEF1G, EEF2, EFNB1, EFTUD2, EHD1, EHD4, EIF1AX, EIF2A, EIF2S1, EIF2S3, EIF3B, EIF3C, EIF3D, EIF3E, EIF3F, EIF3G, EIF3H, EIF3I, EIF3M, EIF4A1, EIF4A3, EIF4E, EIF5A, EMILIN2, ENAH, ENO1, ENPEP, ENPP1, EPB41, EPB41L2, EPB41L3, EPRS1, ERGIC1, ERLIN2, ERP29, ESD, ETF1, ETFA, ETFB, EZR, F10, F11R, F2, F5, FARSA, FASN, FBL, FBLN1, FDPS, FEN1, FKBP3, FKBP4, FLNA, FLOT1, FLOT2, FN1, FSCN1, GALK1, GANAB, GAPDH, GART, GDI2, GGH, GIPC1, GLA, GNA11, GNA13, GNAI1, GNAI2, GNAI3, GNAO1, GNAQ, GNAS, GNB1, GNB2, GOLGA7, GOT2, GPC1, GPC3, GPC4, GPC6, GPI, GRPEL1, GSN, GSPT1, GSS, GSTM3, GSTO1, GSTP1, H1-0, H1-10, H1-3, H2AJ, H2BC3, H2BC5, H3-3A, H4C1, HBA1, HBB, HDAC2, HEBP1, HEXB, HLA-A, HLA-B, HMGA1, HMGA2, HMGB1, HMGCS1, HNRNPA1, HNRNPC, HNRNPD, HNRNPH1, HNRNPK, HNRNPM, HNRNPR, HNRNPU, HP1BP3, HPRT1, HRAS, HSD17B10, HSD17B4, HSP90AA1, HSP90AB1, HSP90B1, HSPA1B, HSPA4, HSPA5, HSPA8, HSPA9, HSPD1, HSPE1, HSPG2, HSPH1, HTATSF1, HYOU1, IDH1, IDI1, IGF1R, IGF2BP1, IGSF3, ILF2, ILF3, IMMT, IMPDH2, IPO7, IQGAP1, IRS4, ISOC1, IST1, ITGA1, ITGA2, ITGA4, ITGA5, ITGA6, ITGAV, ITGB1, ITIH1, ITIH2, ITIH3, JUP, KIF23, KIF5B, KPNA2, KPNB1, KRAS, KRT1, KRT10, KRT14, KRT16, KRT17, KRT2, KRT5, KRT9, LAMA4, LAMA5, LAMB1, LAMB2, LAMC1, LAMP1, LAMTOR1, LDHA, LDHB, LGALS3BP, LIN7C, LLGL1, LMAN1, LMAN2, LNPEP, LPL, LRRC59, LTF, LYN, M6PR, MACROH2A1, MACROH2A2, MAP2K1, MAPRE1, MARCKS, MARCKSL1, MAT2A, MCAM, MCM2, MCTS1, MDH1, MDH2, MFGE8, MOB1A, MOV10, MPST, MPZL1, MRPL12, MRPL48, MRTO4, MSN, MTHFD1, MYH10, MYH9, MYL12A, MYL6, MYO1B, NAA10, NAA50, NACA, NAMPT, NANS, NAP1L1, NAP1L4, NAPA, NCAM1, NCSTN, NDNF, NDRG1, NDUFS3, NHERF1, NHERF2, NID1, NID2, NME1, NME2, NONO, NOP58, NOTCH2, NPEPPS, NPM1, NPTN, NRAS, NRP1, NRXN3, NUCLEOLIN, NUDC, NUDT5, OAT, OLA1, OLFML2B, OS9, OTUB1, P4HB, PA2G4, PABPC1, PACSIN2, PACSIN3, PAF1, PAFAH1B1, PAFAH1B3, PAICS, PARK7, PARP1, PCBP2, PCDH7, PCMT1, PCNA, PDCD10, PDCD6, PDCD6IP, PDIA3, PDIA4, PDIA6, PEBP1, PELP1, PFN1, PGAM1, PGD, PGK1, PGLS, PGRMC1, PGRMC2, PHB1, PHB2, PHGDH, PITPNB, PKM, PLP2, PLS3, PLXNB2, PMVK, PNP, PODXL2, POLR2E, POLR2G, POP1, PPA1, PPAT, PPIA, PPIB, PPM1G, PPP1CA, PPP2CA, PPP2R1A, PPP2R2A, PRDX1, PRDX2, PRDX3, PRDX4, PRDX6, PRKACA, PRKAG1, PRKAR2A, PRKCSH, PRKDC, PRMT1, PRPF19, PRPS1, PRSS23, PSMA1, PSMA3, PSMA4, PSMA5, PSMA6, PSMA7, PSMB1, PSMB2, PSMB3, PSMB4, PSMB5, PSMB6, PSMC1, PSMC2, PSMC3, PSMC4, PSMC5, PSMC6, PSMD11, PSMD13, PSMD14, PSMD7, PSMD8, PSME3, PTGES3, PTGFRN, PTK7, PTP4A1, PTPRF, PTX3, PURA, PURB, PVR, PYGL, QDPR, RAB10, RAB11B, RAB13, RAB14, RAB18, RAB1B, RAB21, RAB22A, RAB23, RAB2A, RAB35, RAB4A, RAB5A, RAB5C, RAB6A, RAB7A, RAC1, RAC3, RACGAP1, RALA, RALB, RALY, RAN, RANBP1, RANGAP1, RAP1B, RAP2C, RARS1, RBBP4, RBBP7, RCC2, RCN1, RDX, REEP5, RFC2, RFC4, RHEB, RHOA, RHOG, RP2, RPA1, RPA2, RPL10, RPL10A, RPL11, RPL12, RPL13, RPL14, RPL17, RPL18, RPL18A, RPL21, RPL22, RPL23, RPL23A, RPL24, RPL26L1, RPL27, RPL27A, RPL28, RPL3, RPL30, RPL31, RPL35A, RPL4, RPL5, RPL7, RPL7A, RPL8, RPL9, RPLP0, RPLP2, RPN1, RPP30, RPS10, RPS11, RPS13, RPS14, RPS15A, RPS16, RPS17, RPS18, RPS2, RPS20, RPS23, RPS24, RPS25, RPS26, RPS3, RPS3A, RPS4X, RPS5, RPS6, RPS7, RPS8, RPSA, RRAS, RRAS2, RRM2, RTRAF, RUVBL1, RUVBL2, S100A9, SAR1B, SCARB1, SCRIB, SDC2, SDC4, SDCBP, SDF4, SDK2, SEC22B, SERPINC1, SERPINF1, SERPINH1, SERPINI1, SET, SF3A1, SF3B2, SHMT1, SHMT2, SLC16A1, SLC1A5, SLC25A5, SLC29A1, SLC2A1, SLC38A1, SLC39A10, SLC39A14, SLC3A2, SLIT2, SMPDL3B, SNAP23, SNAP29, SNRNP200, SNRPA1, SNRPD1, SNRPD2, SNRPD3, SNRPN, SNX2, SNX3, SOD1, SPCS3, SPOCK1, SPTAN1, SRC, SRI, SRM, SRP54, SRP68, SRP72, SRPX, SRPX2, SRRM2, SRSF1, SRSF7, SRSF9, SSBP1, SSR4, SSRP1, STAU1, STIP1, STMN1, STOM, STOML2, STRAP, STX12, STX2, STX3, STX4, STX7, STXBP3, SUB1, SULF2, SULT1A1, SUPT16H, SYNGR2, TAGLN2, TALDO1, TARDBP, TCOF1, TCP1, TFRC, TGFBR3, TMED10, TMED9, TMX1, TNC, TOLLIP, TOP1, TOP2A, TPI1, TPM3, TPM4, TRAP1, TRIP13, TSG101, TSN, TSPAN9, TUBA1B, TUBB4B, TUFM, TXN, UBA1, UBB, UBE2K, UBE2L3, UBE2M, UBE2N, UBE2O, UBE2V1, UCHL1, UCHL3, UCK2, UMPS, UQCRC1, UQCRC2, VAMP3, VARS1, VAT1, VCAN, VCL, VCP, VDAC1, VDAC2, VDAC3, VIM, VPS26A, VPS37B, VPS4A, VTA1, VWA1, WDR1, WDR18, XRCC5, XRCC6, XYLT1, XYLT2, YARS1, YBX1, YES1, YKT6, YWHAB, YWHAE, YWHAG, YWHAH, YWHAQ, YWHAZ
Column: JEV2-10-e12138-s001.xlsx-HEK_Chitosan_EVs-Unnamed_1
Caption: data previously reported in Vesiclepedia (Pathan et al., 2019) (Supplementary Figure S9 and Supplementary **Excel file S2**)  Supporting Information  Click here for additional data file

Genes (46): ABHD14B, ADGRL2, AGRN, ANOS1, APMAP, ARRDC1, BROX, CCBE1, CD109, CDK11A, CHMP4B, CPNE8, CYSTM1, DNPH1, EGFLAM, FLG2, FNDC1, GLIPR2, GPC2, H2AZ2, HAPLN3, HS3ST3A1, IGSF10, IGSF8, KCTD12, KRT6C, LAMA1, LEO1, LRATD2, LRRC57, MBLAC2, NAXE, NECTIN2, PEF1, PYCR3, RACK1, RMDN3, RTCB, SF3B6, SFXN1, SHISA2, STK26, TUBB, TUBB2B, TXNDC17, VPS25
Column: JEV2-10-e12138-s001.xlsx-HEK_Chitosan_EVs-Unnamed_5
Caption: data previously reported in Vesiclepedia (Pathan et al., 2019) (Supplementary Figure S9 and Supplementary **Excel file S2**)  Supporting Information  Click here for additional data file

Genes (343): A1BG, A2M, ABCB1, ACE, ACLY, ACP2, ACP3, ACTB, ACY1, AFM, AGT, AHCY, AHSG, AKR1A1, AKR7A2, ALB, ALDH9A1, ALDOA, ALDOB, AMBP, AMY2B, ANGPTL2, ANPEP, ANTXR1, ANXA1, ANXA11, ANXA2, ANXA3, ANXA4, ANXA5, ANXA6, ANXA7, APCS, APOA1, APOA4, APOB, APOD, APOE, APRT, AQP2, ARHGDIA, ARSA, ASAH1, ATP1A1, ATP6V1A, ATP6V1B2, ATP8A1, ATP9A, AZGP1, AZU1, BAIAP2, BASP1, BHMT, BTD, C3, C4B, CA1, CA2, CAPN5, CAPN7, CAPZA2, CAPZB, CBR1, CD14, CD177, CD248, CD44, CD47, CD63, CD9, CDC50A, CEACAM1, CETP, CFI, CHMP1A, CHMP1B, CHMP2A, CHMP2B, CKB, CLIC1, CLN5, CLU, CMPK1, CNDP2, CNP, COL15A1, COL6A1, CP, CPE, CPM, CPN2, CPQ, CPVL, CRYM, CSPG4, CTSD, CTSZ, CUBN, CYB561, CYBRD1, CYFIP1, DCXR, DDAH1, DDAH2, DOP1B, DPEP1, DPP4, DPP7, EEF1A1, EEF2, EGF, EHD1, EHD4, ENO1, ENPEP, EPS8L2, EZR, F2, FASN, FCER2, FCGBP, FGB, FLOT1, FLOT2, FN1, FOLH1, FRK, FUCA1, GAA, GAPDH, GAS6, GDI2, GGH, GGT1, GLB1, GLO1, GNA11, GNAQ, GNAS, GOT1, GPC1, GPC3, GPD1L, GPI, GPRC5B, GPRC5C, GSN, GSR, GSS, GSTA2, GSTM3, GSTO1, HEBP1, HEBP2, HEXA, HP, HPX, HRG, HSP90AA1, HSP90AB1, HSPA1B, HSPA8, HSPB1, HSPG2, IDH1, ISLR, IST1, ITIH4, KLK3, KNG1, KRT1, KRT10, KRT14, KRT16, KRT2, KRT5, KRT9, LAIR1, LAMA5, LAMP1, LAMP2, LCAT, LDHA, LDHB, LGALS3, LGALS3BP, LMAN2, LRP2, LTF, LUM, LYPLA1, LYZ, MAN1A1, MASP2, MGAM, MME, MPO, MSN, MUC1, MXRA8, MYO1C, MYO1D, MYOF, NAGLU, NAPA, NAPSA, NCSTN, NDRG1, NHERF1, NHERF2, NID1, NPEPPS, OLFM4, PARK7, PDCD10, PDCD6, PDCD6IP, PEBP1, PGAM1, PGK1, PGLS, PGM3, PHGDH, PI15, PIGR, PKM, PLD3, PLG, PODXL, PPIA, PPP2R1A, PPT2, PRDX1, PRDX2, PRDX4, PRDX6, PRG2, PRKACB, PRKAR2A, PROM1, PROZ, PSMA1, PSMA3, PSMA5, PSMA6, PSMA7, PSMB1, PSMB4, PSMB5, PSMB6, PTGR1, QDPR, QPCT, QSOX1, RAB11A, RAB13, RAB14, RAB18, RAB1B, RAB25, RAB27A, RAB27B, RAB2A, RAB35, RAB3B, RAB5C, RAB6A, RAB7A, RAC1, RALB, RAP1B, RBP4, RHOA, RRAS2, SCAMP2, SDC4, SDCBP, SELENBP1, SERPINA1, SERPINA3, SERPINA4, SERPINA5, SERPINA6, SERPINA7, SERPINB6, SERPING1, SERPINI1, SFN, SI, SIAE, SLC12A1, SLC12A3, SLC22A8, SLC2A5, SLC44A2, SLC44A4, SMS, SOD3, SORD, SORL1, SPP1, SRI, STARD10, STEAP4, STOM, STXBP2, TALDO1, TF, TGM4, THBS1, TM7SF3, TMBIM1, TMC5, TMPRSS2, TPI1, TPP1, TSG101, TSPAN6, TTR, TTYH3, TUBA3C, TUBB4B, UBA1, UBA52, UCHL3, UGDH, UMOD, UPK1A, VAT1, VCP, VPS28, VPS36, VPS37B, VPS37C, VPS4A, VPS4B, VTA1, VTN, XPNPEP2, YES1, YWHAE, YWHAG, YWHAZ
Column: JEV2-10-e12138-s001.xlsx-Urine_Chitosan_EVs-Unnamed_1
Caption: data previously reported in Vesiclepedia (Pathan et al., 2019) (Supplementary Figure S9 and Supplementary **Excel file S2**)  Supporting Information  Click here for additional data file

Genes (30): ABHD14B, ADGRF1, ADGRG2, AGRN, AOC1, ARRDC1, BPIFB1, BROX, CHMP4B, CHMP4C, CRB3, CYSTM1, GLIPR2, KRT6C, LRG1, LRRC57, MADCAM1, MITD1, NIBAN1, PGA3, PLPP1, PROM2, RAB43, RTN4RL2, SERINC5, STEAP2, SYTL1, TMC4, VASN, ZG16B
Column: JEV2-10-e12138-s001.xlsx-Urine_Chitosan_EVs-Unnamed_5
Caption: data previously reported in Vesiclepedia (Pathan et al., 2019) (Supplementary Figure S9 and Supplementary **Excel file S2**)  Supporting Information  Click here for additional data file

Genes (250): A2M, ACTG1, ACTN1, ACTN4, ACTR2, ACTR3, ADH7, AHCY, ALB, ALDH9A1, ALDOA, AMY1A, ANP32A, ANP32B, ANPEP, ANXA1, ANXA11, ANXA2, ANXA3, ANXA5, APCS, APEH, APOA1, APOA2, APOB, APOD, APOE, APP, APRT, ARF1, ARHGDIA, ARHGDIB, ARPC1B, ARPC2, ARPC3, ARPC4, ARPC5, ASAH1, ATP6AP2, B2M, B4GALT1, BASP1, BPI, BPIFB2, C1QC, C3, C4A, C9, CA2, CA6, CALML3, CALR, CALU, CAMP, CAPG, CAPZB, CD14, CD59, CD9, CEACAM8, CFL1, CHI3L1, CLIC1, CLU, COL14A1, CORO1A, CP, CPE, CRABP2, CRISP3, CRNN, CST1, CST3, CST5, CSTB, CTSG, CYRIB, DEFA3, DMBT1, DNAJC3, DPP4, DSG1, DSG3, ENO1, EZR, FCGBP, FCN1, FGA, FGB, FGG, FN1, FUT6, G6PD, GANAB, GAPDH, GCA, GDI2, GMFG, GNAS, GNB2, GSN, GSTP1, H2AC4, H4C1, HBA1, HBB, HP, HSP90AA1, HSP90AB1, HSP90B1, HSPA1B, HSPA8, HSPB1, HSPG2, HTRA1, HYOU1, ICAM3, IL18, IL36A, ITGAM, ITGB2, ITLN1, IVL, KLK1, KRAS, KRT1, KRT10, KRT13, KRT14, KRT2, KRT5, KRT6A, KRT9, LCN1, LCN2, LCP1, LDHA, LGALS3, LGALS3BP, LPO, LTF, LYN, LYZ, MFGE8, MMP9, MPO, MUC1, MUC7, MYH9, MYL12A, MYL6, NAMPT, NHERF1, NME1, NPEPPS, NUCB2, NUCLEOLIN, OLFM4, P4HB, PDCD6IP, PDIA4, PFN1, PGAM1, PGD, PGK1, PGLS, PIGR, PIP, PKM, PLOD1, PLTP, PPIA, PPIB, PPIC, PRDX1, PRDX2, PRDX4, PRDX5, PRDX6, PRKCSH, PROM1, PRTN3, PSMA1, PSMA2, PSMA3, PSMA4, PSMA5, PSMA6, PSMA7, PSMB1, PSMB2, PSMB4, PSMB6, PSMB8, PSMB9, PTX3, PYGL, QSOX1, RAB11B, RAB1B, RAB27A, RAB7A, RAC1, RAC2, RAN, RAP1B, RARRES1, RHOG, RP2, S100A11, S100A8, S100A9, S100P, SAA1, SAA4, SDCBP, SERPINA1, SERPINA3, SERPINB1, SERPINB3, SERPINB5, SERPING1, SET, SFN, SIL1, SOD3, SPARCL1, SPRR3, STOM, TFG, TGM3, THBS1, TPM3, TPM4, TUBA1B, TXN, UBA52, UBE2H, UBE2V1, UGP2, VAT1, VCP, VIM, VTN, WDR1, YWHAB, YWHAE, YWHAG, YWHAQ, YWHAZ
Column: JEV2-10-e12138-s001.xlsx-Saliva_Chitosan_EVs-Unnamed_1
Caption: data previously reported in Vesiclepedia (Pathan et al., 2019) (Supplementary Figure S9 and Supplementary **Excel file S2**)  Supporting Information  Click here for additional data file

Genes (19): A2ML1, BPIFA2, BPIFB1, C6orf58, CHI3L2, CST2, DCD, ERO1A, FAM3D, GLIPR2, JCHAIN, LRRC26, MUC16, MUC5B, PPM1L, PRR27, TFF3, TUBB, ZG16B
Column: JEV2-10-e12138-s001.xlsx-Saliva_Chitosan_EVs-Unnamed_5
Caption: data previously reported in Vesiclepedia (Pathan et al., 2019) (Supplementary Figure S9 and Supplementary **Excel file S2**)  Supporting Information  Click here for additional data file

Genes (1249): A2M, AAMP, AARS1, AARSD1, ABCE1, ABCF1, ABI2, ACAN, ACAT2, ACE, ACIN1, ACLY, ACOT7, ACP1, ACSL4, ACTA1, ACTB, ACTG1, ACTL6A, ACTN4, ACTR1A, ACTR2, ACTR3, ADAM10, ADAM9, ADAMTS3, ADGRL2, ADH5, ADK, ADSS2, AFP, AGRN, AHCY, AHCYL1, AHNAK, AHSA1, AHSG, AIMP1, AIMP2, AK1, AKAP12, AKR1A1, AKR1B1, AKR7A2, ALCAM, ALDH7A1, ALDH9A1, ALDOA, ANAPC10, ANAPC7, ANP32A, ANP32B, ANP32D, ANP32E, ANTXR2, ANXA1, ANXA11, ANXA2, ANXA4, ANXA5, ANXA6, ANXA7, AP1M1, AP2S1, AP3B1, AP3M1, AP3S1, APEX1, APLP2, APMAP, APOA1, APOB, APOC1, APOE, APOM, APP, APRT, ARCN1, ARF3, ARF4, ARF5, ARF6, ARHGDIA, ARIH1, ARL15, ARL2, ARL8B, ARPC1A, ARPC3, ARRDC1, ASS1, ATG3, ATIC, ATP1A1, ATP1B1, ATP1B3, ATP2B1, ATP5F1A, ATP5F1B, ATP6AP1, ATP6AP2, ATP6V0D1, ATP6V1A, ATP6V1B2, ATP6V1G1, AZGP1, BAG2, BAIAP2, BANF1, BASP1, BCAP31, BCCIP, BGN, BLMH, BMP1, BOD1L1, BOLA2, BPGM, BRD2, BRK1, BROX, BSG, BTN2A1, BUB3, BZW1, C1QBP, C1QL1, C1QTNF3, C3, C4A, C9, CAB39, CACNA2D1, CACNA2D2, CACYBP, CAD, CADM1, CALM3, CALR, CAMK2D, CAND1, CANX, CAP1, CAPRIN1, CAPZA1, CAPZA2, CAPZB, CASP14, CBR1, CBX5, CCAR1, CCAR2, CCBE1, CCT2, CCT3, CCT4, CCT5, CCT6A, CCT7, CCT8, CD109, CD151, CD276, CD2AP, CD46, CD47, CD55, CD59, CD63, CD81, CD82, CD9, CD99L2, CDC123, CDC37, CDC42, CDH2, CDK1, CDK11A, CDK18, CDK2, CDK4, CDK5, CEP290, CEP55, CERT1, CFL1, CFL2, CHD4, CHMP1A, CHMP4A, CHMP4B, CHMP5, CHORDC1, CHST3, CIB1, CKB, CLEC11A, CLEC3B, CLIC1, CLIC4, CLIP1, CLNS1A, CLSTN1, CLTC, CLU, CLUH, CNN3, CNP, CNRIP1, CNTN1, COCH, COL12A1, COL14A1, COL18A1, COL2A1, COL4A2, COL4A5, COL5A1, COL9A1, COPA, COPB2, COPS2, COPS3, COPS4, COPS5, COPS6, COPS7A, COPS7B, COPS8, COPZ1, COTL1, CPD, CPE, CPNE1, CPNE3, CPNE8, CPVL, CPXM1, CRTAP, CRYZ, CSDE1, CSF1, CSK, CSNK2A1, CSNK2B, CSPG4, CSRP2, CTNNA1, CTPS1, CTPS2, CTSD, CXADR, CYRIB, CYSTM1, DAG1, DARS1, DBN1, DCAF1, DCD, DCK, DCTN1, DCTN2, DCTN3, DCTN5, DDAH1, DDAH2, DDB1, DDOST, DDT, DDX1, DDX17, DDX19B, DDX21, DDX39B, DDX3X, DDX47, DEK, DHFR, DHX15, DHX9, DIP2B, DLG1, DLG3, DNAJA1, DNAJA2, DNAJB6, DNAJC5, DNAJC7, DNASE1L1, DNM1, DNMT1, DPYSL2, DPYSL3, DR1, DRAP1, DRG1, DSG1, DSG2, DSP, DSTN, DYNC1H1, DYNC1I2, DYNC1LI1, DYNLL1, ECE1, EDC4, EDIL3, EEF1A1, EEF1A2, EEF1B2, EEF1D, EEF1E1, EEF1G, EEF2, EFNB1, EFTUD2, EGFLAM, EGFR, EHD4, EIF1AX, EIF2B3, EIF2B5, EIF2S1, EIF2S3, EIF3A, EIF3B, EIF3CL, EIF3D, EIF3E, EIF3F, EIF3G, EIF3H, EIF3I, EIF3K, EIF3L, EIF3M, EIF4A1, EIF4A2, EIF4A3, EIF4E, EIF4G1, EIF5, EIF5A, EIF5B, EIF6, ELOC, EMILIN2, EMILIN3, ENO1, ENO2, ENO3, ENPP1, EPB41, EPB41L2, EPB41L3, EPHA2, EPHA7, EPRS1, EPS15, ESD, ESF1, ETF1, EXOSC4, EZR, F10, F11R, F2, F5, FABP5, FARSA, FASN, FBLN1, FERMT3, FKBP15, FKBP1A, FKBP3, FKBP4, FLNA, FLNB, FMOD, FN1, FNDC1, FREM2, FSCN1, FTH1, FTL, FTSJ3, FUCA2, G3BP1, G3BP2, G6PD, GABARAPL2, GALK1, GANAB, GAPDH, GAPDHS, GAPVD1, GARS1, GART, GAS1, GBA1, GC, GDI1, GDI2, GFUS, GGCT, GGH, GID8, GLA, GLIPR2, GLO1, GLOD4, GLRX3, GNA13, GNAI1, GNAI2, GNAI3, GNAO1, GNAS, GNB1, GNB2, GNB4, GNG12, GNG5, GNL1, GNPDA1, GNPNAT1, GOLGA7, GOLIM4, GPC1, GPC2, GPC3, GPC4, GPC6, GPHN, GPI, GPM6A, GPS1, GRB2, GRWD1, GSN, GSPT1, GSR, GSTM2, GSTM3, GSTO1, GSTP1, GTF2A1, GTF2A2, H1-2, H2AC20, H2AC21, H2AC25, H2AZ2, H2BC12, H2BC21, H3-3A, H4C1, HABP2, HAPLN1, HAPLN3, HAT1, HBA1, HDAC1, HDAC2, HDAC3, HEBP1, HEXB, HGFAC, HINT1, HINT3, HLA-A, HLA-B, HLA-C, HLA-G, HMGB1, HMGCS1, HNRNPA1L2, HNRNPC, HNRNPH1, HNRNPK, HNRNPM, HNRNPR, HNRNPU, HNRNPUL2, HPRT1, HRAS, HRNR, HS3ST3A1, HSP90AA1, HSP90AB1, HSP90B1, HSPA1B, HSPA2, HSPA4, HSPA4L, HSPA5, HSPA6, HSPA8, HSPD1, HSPE1, HSPG2, HSPH1, HTATSF1, HTRA1, HUWE1, HYOU1, IDH1, IDI1, IFT27, IGF1R, IGF2BP1, IGF2R, IGSF10, IGSF22, IGSF3, IGSF8, ILF2, ILF3, IMPDH2, INA, INPP5A, INSR, IPO4, IPO5, IPO7, IQGAP1, IRS4, ITGA1, ITGA2, ITGA3, ITGA4, ITGA5, ITGA6, ITGA7, ITGAV, ITGB1, ITGB5, ITIH2, ITIH3, ITIH4, JAM3, JUP, KCTD12, KDM1A, KHDRBS1, KIAA1549, KIF5B, KLC1, KPNA2, KPNA3, KPNB1, KRAS, KRT1, KRT10, KRT13, KRT14, KRT16, KRT17, KRT2, KRT20, KRT4, KRT5, KRT6A, KRT6B, KRT73, KRT77, KRT78, KRT80, KRT9, LAMA1, LAMA4, LAMA5, LAMB1, LAMB2, LAMC1, LAMP1, LAP3, LARS1, LAS1L, LCAT, LDHA, LDHB, LEO1, LGALS3BP, LGALSL, LIN7A, LIN7C, LMAN2, LNPEP, LOXL2, LOXL3, LPL, LRBA, LRP1, LRRC1, LRRC57, LUC7L2, LYN, LYPLA1, LYZ, M6PR, MACROH2A1, MACROH2A2, MAD2L1, MAGED2, MAGOHB, MAP1B, MAP2K1, MAP2K2, MAPK1, MAPK3, MAPRE1, MAPRE2, MARCKS, MARCKSL1, MAT2A, MBD3, MBLAC2, MBTPS1, MCAM, MCM2, MCM3, MCM4, MCM6, MCM7, MDH1, MDH2, MDK, MEAK7, MED11, MED20, MED4, MFAP4, MFGE8, MIA3, MIF, MITD1, MOB1B, MOXD1, MPST, MPZL1, MRI1, MRTO4, MSH2, MSN, MT-CO2, MTA2, MTAP, MTHFD1, MVB12A, MVB12B, MXRA5, MYG1, MYH9, MYL12B, MYL6, NAA10, NAA15, NAA50, NACA, NAF1, NANS, NAP1L1, NAP1L4, NAPA, NAPG, NASP, NAXE, NCAM1, NCAN, NCS1, NCSTN, NDNF, NDRG1, NDRG2, NDRG3, NECTIN2, NEFM, NHERF1, NHSL3, NIBAN2, NID1, NID2, NLE1, NME1, NME2, NOLC1, NONO, NOP2, NOTCH2, NPEPPS, NPM1, NPM3, NPTN, NRAS, NRBP1, NRDC, NRP1, NRP2, NRXN1, NRXN3, NSF, NSUN2, NTMT1, NTPCR, NUCLEOLIN, NUDC, NUDT21, NUDT5, OCLN, OGN, OLA1, OS9, OTUB1, P3H1, P4HB, PA2G4, PABPC1, PABPC4, PACSIN2, PAF1, PAFAH1B1, PAFAH1B3, PAICS, PAK2, PAM, PARK7, PARP1, PAXIP1, PCBP1, PCBP2, PCDH7, PCMT1, PCNA, PCOLCE2, PCSK5, PCSK6, PDCD10, PDCD5, PDCD6, PDCD6IP, PDIA3, PDIA4, PDIA6, PDXK, PEBP1, PEF1, PELP1, PFAS, PFN1, PFN2, PGAM1, PGD, PGK1, PGK2, PGLS, PGM1, PGP, PGRMC1, PHB1, PHB2, PHGDH, PIN1, PIP, PIP4K2B, PIP4K2C, PITPNA, PITPNB, PKM, PLG, PLOD1, PLPBP, PLS3, PLSCR1, PLSCR3, PLXNB2, PM20D2, PMVK, PNP, PODXL, PODXL2, POLR1A, POLR1C, POLR1D, POLR2C, POLR2E, POLR2H, POSTN, POTEE, PPA1, PPAT, PPIA, PPIB, PPID, PPM1G, PPP1CA, PPP1CB, PPP1CC, PPP1R7, PPP2CA, PPP2R1A, PPP2R2A, PPP4C, PPP5C, PPP6C, PPP6R3, PRDX1, PRDX2, PRDX4, PRDX5, PRDX6, PRKAG1, PRKAR1A, PRKAR2A, PRKCSH, PRKDC, PRMT1, PRMT5, PRPF19, PRPF31, PRPF8, PRPS1, PRPS2, PRPSAP2, PRSS23, PSAT1, PSMA1, PSMA2, PSMA3, PSMA4, PSMA5, PSMA6, PSMA7, PSMB1, PSMB2, PSMB3, PSMB4, PSMB5, PSMB6, PSMB7, PSMC1, PSMC2, PSMC3, PSMC4, PSMC5, PSMC6, PSMD1, PSMD11, PSMD13, PSMD14, PSMD2, PSMD7, PSMD8, PSME1, PSME3, PTGES3, PTGFRN, PTK7, PTMA, PTP4A2, PTPRA, PTPRF, PTPRZ1, PTX3, PURA, PURB, PVR, PWP1, PYCR3, PYGL, PZP, QDPR, RAB10, RAB11A, RAB11B, RAB13, RAB14, RAB18, RAB1A, RAB1B, RAB21, RAB22A, RAB23, RAB2B, RAB31, RAB35, RAB3C, RAB4A, RAB5A, RAB5B, RAB5C, RAB6A, RAB6B, RAB7A, RAB8A, RABGGTB, RAC1, RAC3, RACGAP1, RACK1, RAD23B, RALA, RALB, RAN, RANBP1, RANBP2, RANBP3, RANBP9, RANGAP1, RAP1A, RAP1B, RAP2A, RAP2B, RAP2C, RBBP4, RBBP5, RBBP7, RBM17, RBM39, RBX1, RCC1, RCC2, RDX, REPS1, RFC3, RFC4, RFTN1, RHEB, RHOA, RHOB, RHOC, RHOG, RMDN3, RP2, RPA1, RPA2, RPL10A, RPL11, RPL12, RPL13, RPL14, RPL15, RPL17, RPL18, RPL18A, RPL22, RPL23, RPL24, RPL26, RPL27, RPL28, RPL30, RPL32, RPL34, RPL35A, RPL5, RPL7, RPL7A, RPL8, RPL9, RPLP0, RPLP1, RPLP2, RPS11, RPS12, RPS15A, RPS16, RPS17, RPS18, RPS2, RPS20, RPS21, RPS23, RPS25, RPS26, RPS27, RPS3, RPS3A, RPS4X, RPS5, RPS6, RPS7, RPS8, RPSA, RRAS, RRAS2, RRM1, RSU1, RTCB, RTF1, RTN4, RUVBL1, RUVBL2, S100A8, SAFB, SAR1A, SART3, SCAMP3, SCARB1, SCARB2, SCPEP1, SCRIB, SDC2, SDC4, SDCBP, SDK2, SEC13, SEC22B, SEPTIN2, SEPTIN9, SERPINC1, SERPIND1, SERPINE2, SERPINF1, SERPINH1, SERPINI1, SET, SF3A1, SF3A2, SF3A3, SF3B3, SF3B4, SF3B6, SGTA, SH3GL1, SHISA2, SHMT1, SIRT1, SKIC8, SLC12A2, SLC16A1, SLC1A5, SLC25A6, SLC29A1, SLC31A1, SLC38A1, SLC39A10, SLC3A2, SLC7A5, SLIT2, SLK, SMARCA5, SMARCB1, SMARCC2, SMPDL3B, SMYD5, SNAP23, SNAP29, SND1, SNRNP200, SNRNP40, SNRPA, SNRPA1, SNRPB, SNRPB2, SNRPD1, SNRPD2, SNRPD3, SNRPE, SNX18, SNX2, SNX3, SNX6, SORD, SORT1, SPAG9, SPARCL1, SPECC1L, SPOCK1, SPOCK2, SPOCK3, SRC, SRI, SRM, SRP14, SRPX, SRPX2, SRRT, SRSF1, SRSF2, SRSF5, SRSF6, SRSF7, SSB, SSBP1, SSR1, SSRP1, ST13, ST8SIA2, ST8SIA4, STAT1, STAU1, STC2, STIP1, STMN1, STOM, STRAP, STUB1, STX12, STX2, STX3, STX4, STX7, SUB1, SULF2, SULT1A1, SUMO1, SUPT16H, SUPT5H, SUSD5, SVIP, SYNCRIP, SYNGR1, SYNGR2, SYPL1, TAGLN2, TALDO1, TBCA, TBCB, TCOF1, TCP1, TENM3, TFG, TFRC, TGFBI, TGFBR3, THBS1, THBS4, THOC5, TKT, TLL2, TLN1, TMED10, TMED9, TMEFF1, TNC, TNPO1, TOP1, TOP2A, TOR1B, TP53, TP53BP1, TPI1, TPM3, TPM4, TPP2, TRAPPC3, TRIM28, TSG101, TSPAN6, TSPAN9, TTYH3, TUBA1A, TUBA1C, TUBA4A, TUBAL3, TUBB, TUBB1, TUBB2A, TUBB2B, TUBB3, TUBB4A, TUBB4B, TUBB6, TUBG1, TXN, TXNDC9, U2AF2, U2SURP, UBA1, UBA2, UBA3, UBA52, UBE2E1, UBE2H, UBE2I, UBE2K, UBE2L3, UBE2M, UBE2N, UBE2O, UBE2V1, UBE2V2, UBR5, UBTD1, UBTD2, UBXN7, UCHL1, UCK2, ULBP2, UPF1, UQCRC1, UROD, USO1, USP14, USP15, USP5, UXS1, VAMP3, VAMP7, VARS1, VAT1, VCAN, VCL, VCP, VDAC1, VIM, VPS28, VPS29, VPS35, VPS37B, VPS4A, VPS4B, VTA1, VTI1B, VTN, VWA1, WARS1, WASF2, WBP2, WDR1, WDR26, WDR43, WDR5, WDR77, WDR82, WDR91, WTAP, XPNPEP1, XRCC1, XRCC5, XRCC6, XYLT1, XYLT2, YARS1, YBX1, YES1, YKT6, YPEL5, YWHAB, YWHAE, YWHAG, YWHAH, YWHAQ, YWHAZ, ZC3H13, ZC3H18
Column: JEV2-10-e12138-s004.xlsx-HEK_sEVs_Protein_list-HEK_Chitosan-sEVs
Caption: in chitosan‐isolated EVs were also found in density gradient‐isolated EVs (Supplementary Figure S11, Supplementary **Excel file S3**)  Supporting Information  Click here for additional data file

Paper: PMC8409086 (part 3 of 4)
